Gene lists read by software from the paper's tables and supplementary files (Rummagene). Names were converted to human gene symbols, whatever the organism studied; row order is not kept.

Genes (45): ABCA3, ADGRL2, ADORA3, ATP6V1B2, B2M, BCL2, BCR, BTK, CARD11, CD36, CREBBP, CXCR5, DNMT3A, EBF1, EP300, EZH2, FAS, H1-5, H2AC11, H2AC6, H2BC12, HLA-A, HLA-B, IGLL5, KLF2, KMT2C, KMT2D, LRP1B, MEF2B, NOTCH2, PCLO, PIM1, PLEC, POU2F2, RHOA, RRAGC, SETD1B, STAT6, TBL1XR1, TENM2, TNFAIP3, TNFRSF14, TP53, TRAF6, TRRAP
Column: PATH-261-11-s001.xlsx-non_synonymous_mutations-Unnamed_2

Genes (5): BCL2, CD36, H2AC11, PIM1, TNFAIP3
Column: PATH-261-11-s001.xlsx-synonymous_changes-Gene_refGene

Paper: PMC10952687
